Paper: PMC10865671
Gene lists read by software from the paper's tables and supplementary files (Rummagene). Names were converted to human gene symbols, whatever the organism studied; row order is not kept.

Column: 12934_2024_2315_MOESM1_ESM.docx-4-Gene
Genes (6): ATF2, ATG7, JUN, MAP1LC3A, TCEAL1, TP53
